Gene lists read by software from the paper's tables and supplementary files (Rummagene). Names were converted to human gene symbols, whatever the organism studied; row order is not kept.

Genes (24): BTLA CCR7 CD27 CD3E CD40LG CD47 CD69 CD8A CD8B CTLA4 EOMES GNLY GZMA GZMB HLA-DRA ICOS IFNG IL2RA LAG3 LAMP1 PRF1 TNFRSF18 TNFRSF4 TNFRSF9
Column: ADVS-12-2405749-s001.xlsx-Table_S3-Supplementary_Table_S3_Curated_gene_signatures_used_to_characterize_the_post-HAIC_ecosystem

Genes (34): ARL4C BIN2 CCND3 CD300A CST7 CTSW CX3CR1 EFHD2 EMP3 FCGR3A FCRL6 FGFBP2 FGR GNLY GZMA GZMB GZMH IFNG KLRD1 KLRF1 KLRG1 KLRK1 NKG7 PLAC8 PLEK PRF1 S1PR1 S1PR5 SAMD3 SORL1 SPON2 STK38 TGFBR3 TYROBP
Column: ADVS-12-2405749-s001.xlsx-Table_S3-Unnamed_1

Genes (6): CD27 CD28 CD40LG ICOS TNFRSF14 TNFRSF9
Column: ADVS-12-2405749-s001.xlsx-Table_S3-Unnamed_2

Genes (37): ARL8B B2M CD74 CTSD CTSE CTSF CTSL CTSS CTSV DNM2 FCER1G FCGR2B HLA-DMA HLA-DMB HLA-DOA HLA-DOB HLA-DPA1 HLA-DPB1 HLA-DQA1 HLA-DQA2 HLA-DQB1 HLA-DQB2 HLA-DRA HLA-DRB1 HLA-DRB3 HLA-DRB4 HLA-DRB5 IFI30 LGMN MARCHF1 MARCHF8 PIKFYVE PYCARD THBS1 TRAF6 TREM2 UNC93B1
Column: ADVS-12-2405749-s001.xlsx-Table_S3-Unnamed_3

Genes (41): BIRC3 BMAL2 BMP2K BTG1 CCL17 CCL19 CCL22 CCR7 CYRIA EBI3 FSCN1 GRSF1 ID2 IL7R INSM1 KDM2B KIF2A LAD1 LAMP3 LY75 MARCKS MARCKSL1 MGLL MLLT6 MREG NAV1 NRP2 NUB1 PLEKHG1 POGLUT1 PPP1R9B RAB9A RFTN1 SIAH2 SOCS2 TNFAIP2 TNFRSF11B TUBB6 TXN TXNDC11 UVRAG
Column: ADVS-12-2405749-s001.xlsx-Table_S3-Unnamed_4

Genes (38): ADCY6 ADORA2A ANKRD33B ANXA3 ARHGAP28 BMP2K CCSER2 CDKN2B CLU CNR1 CNR2 DAP ENO2 EXTL1 FAH GPR52 GYG1 GYG2 HIVEP1 IL15 IL15RA INSM1 ITGB8 NET1 NUDT17 OGFR PCGF5 PHF24 RABGAP1 RNF115 SAMSN1 SERINC5 SLC22A23 SLCO5A1 SOCS2 STAP2 TMEM123 ZC2HC1A
Column: ADVS-12-2405749-s001.xlsx-Table_S3-Unnamed_5

Genes (10): BCL6 CCL19 CCL21 CCR7 CD69 CD86 CXCL13 FUS LAMP3 SELL
Column: ADVS-12-2405749-s001.xlsx-Table_S3-Unnamed_6

Genes (22): AOAH ATP8A1 CCL5 CD3D CD8A DTHD1 FYN GPR174 GZMK IFNG IKZF3 LYST PDCD1 PRKCH PTPRC PYHIN1 RGS1 SAMD3 ST8SIA1 THEMIS TOX TTN
Column: ADVS-12-2405749-s001.xlsx-Table_S3-Unnamed_7

Genes (12): ADAM23 ARHGAP15 CAMK4 CCND3 CCR7 CD4 CDC14A IL7R LEF1 NELL2 PTPN13 TCF7
Column: ADVS-12-2405749-s001.xlsx-Table_S3-Unnamed_8

Genes (14): CCDC141 CD200 CD226 CD4 CD84 CXCL13 FYB1 ICOS IL7R LEF1 SESN3 ST8SIA1 TNIK TOX
Column: ADVS-12-2405749-s001.xlsx-Table_S3-Unnamed_9

Genes (7): GNLY GPR174 GZMA GZMB GZMK IFNG PRF1
Column: ADVS-12-2405749-s001.xlsx-Table_S3-Unnamed_10

Genes (7): CENPE CMC1 KNL1 MELK MKI67 STMN1 TOP2A
Column: ADVS-12-2405749-s001.xlsx-Table_S3-Unnamed_12

Genes (36): BIRC3 CCR10 CCR2 CD74 CTSS FBXW11 HLA-A HLA-B HLA-C HLA-DOB HLA-F HMGB1 IFIH1 IFITM1 IFITM2 IFNAR1 IFNAR2 IL2RG IRF1 IRF2 IRF3 IRF4 MALT1 NCOA3 NFKB1 NFKB2 NFKBIA NFKBIE PLEK PTPN6 RELA RELB SP100 TNFAIP3 XRCC5 ZBP1
Column: ADVS-12-2405749-s001.xlsx-Table_S3-Unnamed_13

Genes (7): HLA-A HLA-B HLA-C HLA-E HLA-F MICA MICB
Column: ADVS-12-2405749-s001.xlsx-Table_S3-Unnamed_14

Genes (97): ANLN ANP32E ATAD2 AURKA AURKB BIRC5 BLM BRIP1 BUB1 CASP8AP2 CBX5 CCNB2 CCNE2 CDC20 CDC25C CDC45 CDC6 CDCA2 CDCA3 CDCA7 CDCA8 CDK1 CENPA CENPE CENPF CENPU CHAF1B CKAP2 CKAP2L CKAP5 CKS1B CKS2 CLSPN CTCF DLGAP5 DSCC1 DTL E2F8 ECT2 EXO1 FEN1 G2E3 GAS2L3 GINS2 GMNN GTSE1 HELLS HJURP HMGB2 HMMR JPT1 KIF11 KIF20B KIF23 KIF2C LBR MCM2 MCM4 MCM5 MCM6 MKI67 MSH2 NASP NCAPD2 NDC80 NEK2 NUF2 NUSAP1 PCNA PIMREG POLA1 POLD3 PRIM1 PSRC1 RAD51 RAD51AP1 RANGAP1 RFC2 RPA2 RRM1 RRM2 SLBP SMC4 TACC3 TIPIN TMPO TOP2A TPX2 TTK TUBB4B TYMS UBE2C UBR7 UHRF1 UNG USP1 WDR76
Column: ADVS-12-2405749-s001.xlsx-Table_S3-Unnamed_15

Genes (85): ABCB11 ACOT12 ACOX2 ADH1A AFP ALB ALDH1B1 ALDH1L1 ALDH4A1 ALDH6A1 ALDH7A1 APOA1 APOA2 APOB APOC1 APOC2 APOC4 APOE APOF APOH APOM AQP8 ARG1 AVPR1A B4GALNT1 BBOX1 CDC50B CES1 CPB2 CPM CPN1 CPS1 CPT2 CYP39A1 DPYS ENPP2 ENPP3 ENPP5 EPHX1 FMO1 GPLD1 KMO MAT1A MIOX MOCOS NHERF1 NUDT18 PAPSS2 PEMT PGLYRP2 PON1 PPARA PPP1R3B RARRES2 SERPINA1 SERPINA10 SERPINA6 SERPINC1 SERPIND1 SERPINF1 SERPINF2 SERPING1 SLC10A1 SLC19A2 SLC25A1 SLC25A10 SLC25A13 SLC25A15 SLC25A39 SLC25A4 SLC27A2 SLC2A2 SLC31A1 SLC35F5 SLC36A2 SLC37A4 SLC38A4 SLC39A4 SLC39A5 SLC67A1 SLC6A13 STARD5 SULT1A1 THRB TTR
Column: ADVS-12-2405749-s001.xlsx-Table_S3-Unnamed_16

Paper: PMC11791974
